Source: Rummagene, which extracts columns of genes from supplementary tables. Genes are given as human symbols even where the study used another organism, and not in the table's order.

Genes (5): BTN2A1, BTN3A2, FKBPL, HLA-E, UMOD
Column: 41598_2025_17664_MOESM1_ESM.docx-3-PPRTs; 41598_2025_17664_MOESM1_ESM.docx-8-Unnamed_0

Paper: PMC12475057
